Paper: PMC3975346
Gene lists read by software from the paper's tables and supplementary files (Rummagene). Names were converted to human gene symbols, whatever the organism studied; row order is not kept.

Column: ijms-15-03432.pdf-2-Gene
Genes (13): ABCB1, ABCC1, ABCC2, ABCC3, ABCC4, ABCC5, ABCC6, ABCG2, CD44, GAPDH, POU5F1, SOX2, THY1
